Paper: PMC2677088
Source: Rummagene, which extracts columns of genes from supplementary tables. Genes are given as human symbols even where the study used another organism, and not in the table's order.

Column: v1.xml-Table_2-Gene
Genes (23): ARID1A, CDKN1A, CSF2RB, CXCL9, FCGR1A, GBP1, IFNG, IL20, IL2RA, IRF1, IRF9, ISG15, JAK2, JAK3, JUN, JUNB, MMP3, NOS2, OSM, SH2B2, STAT1, STAT2, STAT5A

Column: v1.xml-Table_3-Gene
Genes (10): BCL2L1, CSF1R, F2R, GHR, INSR, PIAS1, PRLR, SH2B1, SIT1, SRC
